Paper: PMC3680919
Source: Rummagene, which extracts columns of genes from supplementary tables. Genes are given as human symbols even where the study used another organism, and not in the table's order.

Column: bcr3166.nxml--Gene
Caption: and a limited number of genes that are repeatedly associated with the ER signature [**1**]  Genes that are part of the estrogen receptor alpha-positive breast tumor expression signaturesGATA-3FOXA-1XBP-1LIV-1TFF3TFF1SLC1A4SLC7A2CNND1vmybRunx1BCL-2SLC7A5STC2
Genes (8): SLC1A4, SLC39A6, SLC7A2, SLC7A5, STC2, TFF1, TFF3, XBP1
